Paper: PMC4406611
Source: Rummagene, which extracts columns of genes from supplementary tables. Genes are given as human symbols even where the study used another organism, and not in the table's order.

Column: pone.0123167.s002.docx-0-Symbol; pone.0123167.s001.docx-0-Symbol
Caption: stranded DNA and its high sensitivity. Each run was done in triplicate. S1 and **S2**  Fold change and p values of genes probed in HepG2 cells transfected with miR-181a inhibitor.HepG2 cells were transfected with 100nM miR-181a inhibitor, total RNA extracted and reverse transcribed. PCR was done on the cDNAs in the arrays using SYBR Green as the reporter dye. ΔCt represents Ct(Gene of interest)-AvgCt(housekeeping genes), while the fold change is represented by ΔΔCt = 2^(- Delta Ct)) in the Test Sample divided the normalized gene expression (2^(- Delta Ct)) in the Control Sample.(DOCX)  Click here for additional data file
Genes (89): NARF, CD69, DOCK4, CAPRIN2, MAP3K10, HMGB2, TCL1A, BCL2, TMEM131, TCERG1, CXCR3, SIRT1, NPEPPS, ADCY1, ATM, DUSP6, C6orf62, GLS, HPRT1, KLHL2, PROX1, MAP1B, KCNA4, ZFP36L1, GRIK1, ADARB1, CBLB, PLAG1, BMPR2, CYLD, NLK, GAPDH, IGF1R, RLF, CASP3, ATG5, YTHDC1, GRIA2, FKBP1A, PRKCD, NMT2, COPS2, TMEM94, BCL2L11, DISC1, PLAU, KAT2B, CBX7, FBXL3, HIPK2, ACVR2A, AICDA, IL1A, ZNF180, RPLP0, B2M, STAT1, EIF4A2, VSNL1, RNF2, ETV6, ZFP36L2, NOTCH4, PTPN11, TBPL1, GRIA1, HK2, CDX2, PLCL2, DUSP5, GABRA1, KANK1, DDIT4, FOS, MGMT, CDKN1B, PTPN22, GATA6, ENKUR, LRBA, ZNF83, TANC2, BDNF, KRAS, HDIP1, SLC2A1, ACTB, RALA, ZNF37A
